Gene lists read by software from the paper's tables and supplementary files (Rummagene). Names were converted to human gene symbols, whatever the organism studied; row order is not kept.

Genes (12): TF STAT3 ESRRB TBX3 POU5F1 MYCN KLF4 SOX17 MYC TCF3 NANOG ZFX
Column: pnas.1815336116.sd16.xlsx-ESC_Benchmark_Dataset-Supplementary_Dataset_S16

Genes (25): NFKB1 IRF4 MZF1 FOXJ2 NR2F2 TCF3 ZNF143 MEF2A RUNX2 FLI1 TCF12 FUBP1 SREBF2 SREBF1 ESR1 FOXO1 ZNF263 NR3C1 ZBTB7B TF IKZF1 RARA STAT3 STAT1 ZFX
Column: pnas.1815336116.sd09.xlsx-Th1-T1D_key_regulators_for_Th1

Genes (17): MZF1 TF IRF4 IKZF1 NR2F2 RARG ZNF143 KLF4 ESR1 TCF3 RARA ZEB1 THRA ZNF148 FOXJ3 FOXJ2 SREBF1
Column: pnas.1815336116.sd09.xlsx-Treg-T1D_key_regulators_for_Treg

Genes (786): NOP10 SPTSSA PARP8 HNRNPK ZNF32 ATP5F1B ZBTB26 NR1D2 PYGM ERGIC3 TMED10 CTSS PRKCQ POLR2F STMN1 ATP2A2 MIDEAS TMPPE XRN1 RPA2 DHRS11 NUP205 RABGGTA TCF3 MTFR1L RASSF5 NGRN CASP2 PIK3CG TRIM47 MTMR2 TMEM255B IRAK4 MBOAT4 PTPRC IFI44L SPATA13 LCP1 UBE2G2 TSHZ3 REL SGMS1 CEP78 PCF11 EP300 XBP1 TBX21 INTS13 EIF2D ACAD9 THAP2 ADD3 RC3H2 ZNF652 POLG2 PLCL2 SLC40A1 MIOS GPR15 CUEDC2 CNPY3 GBP1 FNDC3B TNFSF8 SCARB2 MPHOSPH8 NUTF2 TUBG2 PUM2 ATF6 PPP1R9B NXPE3 EDEM3 MRPL45 HLCS HTRA3 ATAD1 SUPT4H1 BLTP1 NR2F6 EPC2 FBLN5 ROMO1 GALNT4 ARFGEF1 TSLIG3B PPM1B INVS LDLR TMEM123 MKLN1 NEMP2 ZNF853 ANAPC7 SETD2 AJUBA APOBEC3F ADH5 GALM PIK3AP1 PPP2R3C HKDC1 SEC61B RPRD2 ITM2A PAK2 FEM1C RSPRY1 TBKBP1 KPNA6 VCPIP1 RAB3D PRKCA GABARAPL2 SELPLG LRPAP1 RAB14 ORC2 PLAA MAP2K3 MORF4L1 INO80 TMEM106B MTCL2 ZYG11B RASSF3 MRGBP COPS2 USP24 ACVR2B ZZEF1 MARCHF6 KLF13 GPR146 PPP3R1 UBXN7 ITSN2 ENG RGS1 TMEM242 C21orf91 MED23 METRN CASP4 SYNCRIP ALKBH3 TRIM22 KLRG1 TMPO MLF2 TOP1MT RNF2 MSX1 BCLAF1 CPEB4 NEFH AGPAT5 ATP1A1 TNFSF10 SCAF11 ANKRD55 FYB1 RESF1 VASN DYNC1LI2 NFX1 HSF2 PSMC6 ARID5B TTF1 PSTPIP1 CCDC102A PYROXD1 PDIK1L PPIH ATP23 CPSF6 GPR174 HNRNPUL1 BHLHE40 DNTTIP2 G6PD MED6 USF2 ASF1B ABCC10 AXIN2 PTPN4 ZBTB25 SAMHD1 DDA1 SERBP1 SDCBP TPRG1 CDC42SE1 TRAF1 TTC7A BBX TRAPPC8 HIPK1 MBNL1 PACC1 COX10 TRAT1 AAK1 FBXO4 MAP3K8 CD274 ANK3 ACBD4 CLK1 CCDC88C GADD45GIP1 RNF125 GCLC PYHIN1 CCDC90B FIGNL1 STAT2 DOP1B PDGFB SP100 TOR1B BIRC6 ATP8A1 CORO1C ZBED4 SOCS3 CAMK1D EDEM1 REEP5 TMEM156 MEGF9 CPOX EIF3I NR3C1 RSRP1 JAML ELMO2 LEMD3 IKZF1 HYCC2 SCNM1 AGK MAP4K4 MRPS12 SAYSD1 GFI1 SETMAR NDUFB3 PFDN4 DPEP2 N4BP2L1 CTR9 FBXO17 XPO6 IFI44 UBE4B DPP8 KIF13B MAML2 BLZF1 DDX20 ZSWIM9 SDC4 PRDM8 CHMP7 EMD PPCS HSPG2 VAMP1 KPNA4 HNRNPU RMI1 ZNF428 PDE4B ZSWIM4 EEF1A1 CNNM4 FBXO9 SPEF2 MBNL3 SAMD3 CNNM2 ATG2A SLC25A25 NACC1 QNG1 CASP1 FIBP JAK2 ZC3H13 MAP3K3 STK38 RPS29 ARHGAP10 CD247 SPIDR SLC12A6 TNFSF4 ITPR2 TIGIT COIL SNAPC1 MIB1 CD47 IFNGR1 RAB10 RAP2B DERL1 WTAP RBM18 ID2 CTNNB1 NDFIP1 TET3 CHST11 ZNF45 GLCCI1 IRGQ ZNF33B ARHGAP26 USP12 SNRPC ZNF622 TMEM267 MTMR12 HNRNPA3 TCEA1 IL18RAP PTGER4 ERMAP COMMD3 AP3S1 TENT5C TBK1 GALC NCAPH2 HIPK3 REPIN1 MRPL55 TNFRSF13C SFT2D1 PAPOLG TIPIN GOLGA1 NAAA NIPBL BCLAF3 BTAF1 IVNS1ABP GNA15 ZNF335 CATSPERG PROB1 NEK6 IGFBP4 RAB18 CELF1 SLC16A1 ST3GAL1 FGFR1OP2 STX11 CERS2 SPRTN SLC22A5 TLCD2 KDM3B IL18R1 SECTM1 TUBE1 LRIG1 N4BP2L2 RAB29 PCGF5 OXCT1 MAP3K5 CBX3 DIS3L CD52 TGFB3 MAP2K1 ZBTB6 SMIM14 CD28 ERCC1 RAB11A STT3B IFT57 LYL1 TRMT13 RHBDL1 ZNRF2 TYMP PLCB1 WDR53 VPS13D GNG5B ARL6IP1 DCK TRIM34 TRIB1 NAA60 ACBD5 LGALS1 PDE12 GSK3B TRMT44 ZFAND5 ZNF217 PINK1 NKTR KIF2A PPP1R10 U2AF2 TTC3 HADHA NRAS VIM ARHGAP15 DIMT1 STK38L SPCS3 SLTM STMP1 RNF111 MPZL2 PELO RBMS1 TMEM79 EXTL2 RAB21 ILRUN NMNAT1 UTP25 WNK1 S1PR1 EFR3A PGK1 ATP5IF1 GLB1 ZSCAN2 LATS1 VAPB KLHL5 MLLT3 RBKS CXorf38 CAND1 LRFN4 ISCA1 IRF8 CAPRIN1 LAPTM4A ZNF395 SLAMF1 RABGAP1 CNIH1 SIT1 PARP1 PCLAF DNAJC21 LRRC58 DTX4 CD58 ELK4 NPM1 RBM25 PNPO DDX27 C1QTNF6 SATB1 NAIF1 CCDC82 KDM8 ENSA MRPS28 VMAC SBF1 KCTD17 AKIRIN2 FAM13B ERP44 PICALM KCNQ1 TLR1 LPP N4BP2 TUT7 POMGNT2 FAM32A MRPL9 FMO4 HECW2 TM7SF3 ERAP1 WDR43 TSPAN3 TMEM50A CD40LG GUK1 CARD16 GPAT4 SYF2 UBE2D4 CBR3 ANXA2R ERO1A BTG2 VPS13A TXNL4A JMY LIMD2 UBTF ZNF597 SP4 SAMSN1 FAM120A SELENOT RPL36AL TEX2 TAPBPL EPRS1 TULP4 CDC42EP3 TSC22D3 SLC35D1 ALOX5AP SLC7A6 SERINC1 TNFRSF10A TRPM7 SEC61A1 SMIM12 PAN2 SEPTIN11 IER2 TERF2IP IFITM2 IL21R SESN2 ARF3 NDC80 ATL2 PRKAA1 PARP2 FBXO3 PPP1CB GMIP PNO1 SHISA5 NOP58 MOV10 ARHGAP25 SDHB TBC1D10B PNMA1 SLC35A3 DHRS13 CREBRF YWHAZ ANKFY1 G3BP2 MSH3 RPS6KA5 SFXN3 RASGRP3 STYX DOCK11 TGFBR1 IREB2 ZBTB10 AHCYL1 EID2B DHX16 UBQLN1 UMAD1 TIGAR TRIM5 KIAA0040 KIF1B NAT10 CLEC2B MTHFR ZBTB14 ZNF706 TRAF3IP3 LACTB2 TEX10 SP1 MTERF2 PJA2 AFG2A ARL8B RBMXL1 CLDND1 C6orf120 UPF2 PER2 UBE2G1 NSMAF LPCAT4 RUNX3 OBSCN TMEM106A PRMT9 TGFB1 AKAP7 UBC RRS1 PTER PITHD1 SPG21 SUPV3L1 NUCKS1 RAF1 PSMG3 FAM117A PRUNE1 SRGN RILP RHOJ MBD4 H2AC8 ANXA6 NDUFB9 KHNYN NOD2 FAM3C PDCD4 CERK DUSP14 TSPAN2 ITGB1 LIG4 UGCG BAZ1B TSPAN31 IFITM3 PHF19 DCHS1 CCL28 EPM2AIP1 CBLB TMEM245 ZC3H12C FAM76A STXBP3 DGKD ERBIN KLHL3 NLRP6 LIG1 RAD21 WAC AHR THAP7 TRIM33 CDK17 PRRT3 ZNF490 TLN1 DENND4A ADO TAS2R5 ANKRD42 SPOPL KIAA0513 COQ7 RHOC ERCC6L2 WDR24 YTHDC1 TMEM120B DYRK1A TC2N RAB2B KIAA0586 ANTXR2 KIF5B CASP10 IDNK UNC13D PLCD1 DAD1 GNAQ TNFRSF10D SYNE2 ZNF169 ARPC2 CDC37L1 MON2 SEC11A SP3 CCNI2 DPH5 KCNC4 OSGEP OXA1L PCYOX1 SAMD9 NIPSNAP3A ETNK1 CRTC3 RSU1 CCDC117 BIRC2 ERLIN1 HSPD1 KIF3C NAXD GRK2 OSTF1 C17orf75 BAG6 MIS12 PCBP1 HNRNPLL MRNIP TRMT10C TMEM115 STX10 PIK3C2B HUS1B TEP1 CREBBP RHOF PDE4D ARHGEF6 SNU13 KARS1 CUBN FNTB STK11 AQP3 DNAAF2 MAL CEP250 PHIP CD3D DR1 RGP1 KANSL2 ABHD13 CLIP4 MBD3 THEM4 CD96 SYTL3 PARVG DMAP1 MRPL53 EHD3 COG3 SLC10A3 BRAF LYRM4 GAPDH RRBP1 CKLF CCNH S100A11 GPR27 PLEKHJ1 ZNF862 CD3E ST8SIA4 C19orf53 TSFM MPP7 ZFC3H1 IQCB1 KRTAP5-1 GPR150 MGARP DHX36 DHTKD1 HLA-E CHD2 RPL12 PABPC4 P2RY10 H4C4 CCDC86 SANBR RAPGEF1
Column: pnas.1815336116.sd07.xlsx-All-All_genes_targeted_by_condition-specific_enhancers

Genes (1438): PHF21A COA6 MAU2 ALYREF SERTAD1 CCNC ZNF775 SEPTIN6 EVI2A TBC1D10A GPBP1L1 ZC3H7A HTR1D MTMR3 CD46 VWA8 TTC31 FCHSD2 BAZ2A ZNF70 FDXACB1 MORN4 NCAPH PDXP LBH PIM2 CD82 ZHX2 ACTB RNF187 CCAR2 SLC25A11 HAPSTR1 MBP PYGB C18orf21 LMBRD1 BFSP2 EPS15 CCT4 ANKRD34A PITPNA CCR10 NFKBIE MANBAL CENPM STAM ITPRIPL1 CDK2 SLC20A1 VEGFB COX18 FCRL3 H2AC16 NPTXR HSPA14 SPON2 LINGO3 PITRM1 RAB7A QPCT TNF SOD1 KLHDC8B NT5C ZC3H10 FUCA2 TRIM56 SETD3 ATP11B NLGN2 SUPT16H DOT1L EIF2AK1 VPS11 PPME1 POLR3GL QTRT2 BCL2L2 PIP5K1C COMT DYNC2I2 IFFO2 MLLT1 GNL3 SUSD5 TIMELESS KLHL12 ASB1 GCNA GCAT ARHGDIB GTF2IRD1 MEX3A TNFRSF1B SLC75A1 DEDD2 ATP8B2 MACF1 SC5D MRFAP1 ARMC5 MTX1 KBTBD7 UBR3 CEP290 PIGC ANAPC2 TIMM10B MPC2 ADK INTS11 STX12 CDK3 CUL7 EFNA4 KIFC2 ANKRD39 ZNF136 GAL GIMAP6 CARD19 ZBTB24 UBE2A PRKRIP1 SCAF1 ATXN7L1 CCR5 ESRRA GNL1 ARPC5L GTF2A2 RNF207 APPL1 NFYB EXOC7 NDUFB4 CRACDL FBRSL1 DPM3 BRD4 SLFN5 DCXR C19orf73 H2BC26 DDRGK1 GDAP2 PRKAG2 FIG4 PPDPF ATG2B LIX1L IDH2 GLMP CD83 GPX8 VPS37B H2AC12 CYTH3 ZFP91 ARL2BP HSPA1L COX8A HIVEP3 MCFD2 BCL7C MVD TCF20 ZNF444 F2R ME2 GRWD1 TWIST2 MAST3 TRAF7 OGDH CREBZF ITGA5 GEMIN4 PSMB6 PHF12 ZNF174 ZNF440 CDV3 CDT1 SKAP2 TPGS1 NUDT17 UBTD2 TAF5L SNX2 JUP RANBP10 PIGV ITPKC ARHGEF1 PMAIP1 KLHDC3 BICD2 PMM1 BCL10 MAST2 SPSB1 FAM220A FPGS PTGES2 TTYH3 GLE1 ZNF526 DDX18 LEF1 VOPP1 EIF1AX PLEKHF1 ZNF524 MTFP1 ISYNA1 RPS6KB1 UXS1 FADS3 WNT1 KHDRBS1 YARS1 AP1G2 P3H4 TGFB1I1 PPIA CDK2AP2 MSTO1 SYNGAP1 SLC25A23 SNRNP70 TRIM26 PFAS OSTM1 TNK2 SLC9A9 VAMP2 PLAAT3 MDGA1 CC2D1A CRIPT STARD5 DEF8 SYNJ2 MRFAP1L1 LRFN3 SNX9 ZNF710 ZDHHC3 SLC44A2 SKP1 LSM2 MAPK11 KCTD20 ZNF629 GFOD1 DKC1 MEN1 ZNF75A TIMM44 ASB2 PCMTD2 CCR2 ARL6IP5 RNASET2 DDX60L CRK MYDGF KAT2A CDCA8 FBXO6 RHOU MRPS25 RNF19B UBE2L6 AP4B1 NDUFS6 MICALL2 SAMD9L CDIPT PDP2 NSMCE4A CACUL1 IFNAR1 EEF2K LENG1 ZNF805 HMOX1 ATF7 MICU2 CDC40 APLN GTF2B RNASEH2C VAMP4 CAV2 NCKAP5L DTX1 STX6 CFL2 PARD6B PIEZO1 MATR3 LSS N4BP3 PPP6R1 NRBF2 C8orf82 ANKH PCED1A PACS2 HEXD DIPK1B SBF2 AP2B1 APIP EXOSC4 H2AC25 TNFRSF25 PHC2 SYNGR2 TCF7L1 TUBA1A ACO1 DYRK2 SUDS3 USP42 SRSF2 ZNF579 SPINDOC FAM110A SLC35F2 COLGALT1 SNX20 FUT8 MTAP SIGIRR RNF220 FLI1 MPG GRAMD1A ZNF184 DDX24 ZNF484 YPEL2 TPRN HILPDA RNF4 RAI1 PDLIM4 NFKBIL1 ATP10A PCDH12 MTSS1 EOMES ZNF844 BAX CMTM7 RNF168 TADA2B BOD1L1 RNF145 PPP1CC FTH1 NQO2 TMEM107 MYC EFNA3 PROCA1 SRA1 ZDHHC24 STT3A TOMM22 CAPZB ZNF141 SLX4IP LSM10 BTBD1 PTGDS B3GNT9 OGFOD3 PGGT1B FNDC11 SSR4 GTPBP1 PRMT1 AIP AP1AR NPLOC4 DOLK H2AJ SLC35D2 LRP5 PARVB SMIM19 NAGA ZC3H3 ZRANB1 SLC11A2 FBXL8 RACK1 MTMR6 BRPF3 GPBP1 SLC8B1 TMEM222 PI3 ATP6V0A2 CLK2 FUT7 GID4 SPRY4 TOMM40L H4C6 PRKAB2 MED25 POLR2K HLA-B DCLRE1B KMT2D POLE SH3PXD2B CARMIL1 HEATR6 KCTD18 DBR1 NELFE NDUFA7 SNN EMC1 RIN3 STAMBPL1 DRAP1 STIMATE ADCK2 PXYLP1 LST1 TIPARP PMEPA1 RBM26 NOL11 SLC33A2 HELZ PIK3C2A ZFP36L1 USP38 CCDC167 MCF2L THRAP3 GDF6 SCAMP3 CD79A WDR59 KRT19 RNF166 ABHD16A CMBL KLHDC4 H2AC13 ELL CDCA3 NRARP HERPUD1 ZNF638 VAV3 ARHGAP35 KIFBP SARDH FNDC10 PRKCB ECI1 CRIP2 CSNK1G2 THUMPD1 GSAP FGD3 SLC17A9 SPATA2 RIN1 ILF2 TMEM97 NLK ABCD1 GNA11 AKNA PCBD2 SSH2 PCMT1 RNF44 AKT2 KRT7 ACAP1 ERICH1 LAMP3 PARD6A EIF5 TUBGCP3 RILPL2 CYTIP H4C1 PRKAR1A C2CD4D MAX COMMD7 SRRM2 PPP1R2 SLC25A33 NEMP1 EBLN2 TUBGCP5 MOB2 GIMAP5 ATP13A1 UBR4 NTN5 IL2RA YRDC TXLNA CPEB3 MEF2A KLC4 CAVIN1 YTHDF1 SIPA1L1 PARP4 PSMA1 R3HDM4 RELA H2BC12 SF3B4 IMP3 ZSCAN32 METRNL CADM4 TMEM163 STARD3NL ZNF791 ARMC7 HAUS6 TLE2 RAMP1 UBXN11 ANKRD26 UPF3A PTPN14 ATP6V1C1 CMIP MTMR4 SLC67A1 ANKLE2 DNASE1 KIF3B SLFN12L CTCF TRAFD1 PA2G4 TSR3 ITGAM TONSL RHPN1 ANP32A PCNA KCNA3 FUT4 KDM6B DLGAP4 CAMTA2 ACAT1 NFATC2 ZNF276 MAN2B2 PDGFA GPA33 UBE2F SSU72 PPP1R7 RPL36 C14orf119 TRIM11 AP2S1 ARFRP1 LHPP PPT1 CERT1 BLOC1S2 NSUN3 REM2 GLTP RANBP9 SNX33 MAPK13 SERTAD3 MAPK7 CDC42EP1 WDR27 C1orf74 CHRM4 FLNC TRIM14 EIF1 ZNF800 CNP RPS9 ROBO4 RLF FAM199X PIGQ VARS1 ABCB8 SLF2 IL12RB1 ARID3A LRSAM1 BRD7 USF3 DPM2 CDC20 FOXF1 GNG8 KRAS PRICKLE3 DTL SQSTM1 C16orf54 NMRAL1 CTC1 SLC25A17 LONP1 DDX54 BORCS7 B3GNT2 CROCC PATL1 PACS1 CTBP1 NDST1 SNRNP40 AMPD3 PSMB7 CPSF3 FCGBP MED7 GNAI2 PLEKHG5 PPP2R5A EPHB4 PEX12 KEAP1 TXK CDC42BPB RGL2 C19orf25 ADAP1 ZNF564 FYN FAM114A2 GOLGA2 KDM4C LAIR1 RGS10 LMF1 RNF141 ADAMTS4 DDX21 IFNAR2 FAM78A PLEK PIM1 SUSD6 ACAD10 PDE4DIP CCDC191 ORAI3 SGO2 NDUFA9 SLC25A22 GSTP1 AKAP8 MTHFD2 GPR108 RSL1D1 SF3A1 LRRC14 RREB1 TPST2 NOL4L HSD17B8 KLHL22 CTSZ GRN CKS1B HDDC3 PTCD3 CMTM3 CHN1 RRP7A PUS7 PWP2 YWHAG TBC1D22A PRKCSH TMEM65 PCNX3 TEX264 RPS3A MMRN2 SMG6 UBASH3B AFF4 COQ8A ZNF700 ISOC2 PRDM11 MCAM MGP AKAP9 DAP3 TMED4 TMEM143 SH3GL1 RNF215 TCEA3 DNAJC4 AGO3 CABIN1 SEPTIN7 PLCH2 NAP1L4 MEX3C SSB ZBP1 VGLL4 SLC27A4 ZNF696 GET4 RABAC1 SLC5A5 GPR4 FOXK2 MR1 RANGRF BRAP ARL5B MTDH ACTN4 OGT TAF10 NADK SLC35F6 PPP2R2A NOL7 C19orf12 PAGR1 ATOX1 DUSP5 ATP5MG HPCAL1 UBE2I NEK4 BLK KLF7 EIF4E3 MAPKAPK2 FOXN3 PDLIM2 IRF2BPL GRAP ZMIZ1 CITED2 NLRX1 ZNF487 SCARB1 LPIN2 ARHGEF18 COPS8 TIE1 LTA CCDC142 ZAP70 FMNL3 PUSL1 RASSF2 KANSL1 RFX2 GPR132 CCDC137 RAB27A NME3 MIIP SEPHS2 WDR74 LIMD1 ERH TRMT5 SIAH2 GZMK PWP1 SWAP70 IPO13 RGS14 USP46 GIMAP1 SETD1A OSER1 ITGB1BP1 GON4L TOR1A ATP6V1C2 GSKIP MYO18A SLA HSPBP1 ATG101 OSBPL3 SLC25A38 PMS2 RNASEH1 AMDHD2 STK24 TOP1 SLFN13 UNC119 DHFR2 KCTD12 VPS35 ZNF831 S100PBP FRMD4B LYRM9 RPN2 ACTG1 H4C16 PEAR1 ECE1 PTPDC1 EBNA1BP2 LMAN2 H3C10 CCDC28B MTREX HSBP1L1 SUN2 ATP2B4 TIMM17A RFX1 MSRB1 BBLN RALY TBC1D16 KPNB1 PABPC1 DES PTPRE PTPN2 ZNF441 ELOF1 ERP27 CA5B CDC42EP5 CRAT TNFSF9 GORASP2 PPTC7 GPR152 RAD23A HEMGN GAN RAC1 TNNC2 ILF3 QTRT1 ARRB2 GADD45A PDHX LAIR2 ALG11 GALNT2 DOCK9 SRP68 SUGP1 CES2 PI4K2A EYA3 PCNT LAG3 SNRNP200 P2RX4 PTPN11 PEX6 DCTN2 UBE2S DESI1 YPEL5 ZFP1 MYBL1 IFIH1 TFPT GRAMD4 RASIP1 GM2A PITPNM1 MAZ NAT14 S1PR5 WEE1 SPC24 GPR183 RPL11 CD70 CCNL1 EIF5A INAFM1 H6PD NUFIP2 LPCAT1 CXCR4 PSMD3 CUL4A HACL1 ZNF436 SOX8 KCNH2 SLC16A6 TKFC NUP85 ARSG LPXN ZNF624 TRAF5 FLNB SLA2 BTD CHAF1A HIPK2 TMC8 PRDX3 RBBP8 OTULINL KDELR2 ZBTB42 RINT1 SMTNL1 NUDT14 PTTG1 SOX18 YWHAH PDP1 RPSA PHB1 SERINC2 CXXC5 MAP7D1 CACYBP CLEC16A CAPN7 CDKN2D TTC38 ELOVL1 TIGD7 FAM107B UQCC4 HTATSF1 OAS3 PRKAR2A FOXO3 THEMIS2 CGRRF1 MRPL14 TIFA TYK2 CCN1 NRN1 EEF1AKMT3 OPTN CSNK1A1 IPCEF1 DOLPP1 LEPROTL1 TM9SF4 PPP1R18 MMP25 PSME3 SPHK1 HELB PYM1 REXO1 CSK MAPK3 SURF2 GRAMD1B PHPT1 EMC3 SLC9A8 MEF2B CRKL RCC1 BRD2 TMEM128 PASK CARMIL2 PCGF2 ARSK SLC39A8 RING1 PSMB2 UBP1 GFER HS3ST3B1 KCNAB2 TAOK3 LCK PHLDA2 ITPR3 CEP135 CCDC22 H4C9 RHOQ DIP2A NPDC1 SLC39A9 MAP2K5 XKR6 MCM9 HVCN1 KRABD2 SMYD4 JADE2 DMWD MRPL15 SNX24 LRP1 TRAPPC10 GPC1 NET1 PATJ HOXB7 VASP MEX3D HLA-DRA TMEM204 ECD PYCR2 DNMT3A VMA21 ALDOA HYOU1 HOXA9 BAG5 CBX5 RBM34 TMEM158 MIPEP MSI2 NSMF EIF3K CREG1 R3HDM2 CPNE5 SASH3 WDFY1 RBM12 PCGF3 CHAMP1 REV3L MRPS15 CD164 PRRC2B ARPC5 EXTL3 FAAP100 APOBEC3B GBP5 MGAT1 SNAI1 BORCS6 DDX51 ASCC1 EIF2B3 SLC20A2 KIAA0753 HHEX CFAP184 GTF2H3 IRF2BP2 VWF TTC9C PHF23 GLI4 GPX4 DOK4 DNAJC1 PHACTR4 TJP2 PPP4R2 GNA13 SINHCAF PEX3 PSENEN PEF1 MRGPRD SLC19A1 FANCE LIN54 RAB40C SOCS2 CAPZA1 DRG2 RPS27L HP1BP3 IRF2 ANKRD40 SHE PGM2 NOVA2 DUSP6 SF1 CABLES1 MYO5A PPP1R35 GATD1 JHY TYW2 BRF1 PPP1R16B TMEM201 ID3 PER1 C17orf58 OAS2 LATS2 ATP6V1G1 ITGA6 EID3 ABHD10 ATP6V1F ZNF469 SPSB3 SLC2A4RG MFSD11 KIAA2013 TOM1L2 CRELD2 PHRF1 LASP1 PEX26 ZNF543 CHCHD1 TES UCP3 ESYT1 SIRAL2 HOXB4 LIMS1 RGCC NDUFA2 YY1 CLN8 SOS2 MORN3 GEMIN6 ZNF337 NELFB SLC25A4 HTT CDADC1 CCL5 RC3H1 EHMT1 SMARCD1 ROCK2 PHF5A DLG3 KLHL6 S100A10 MAT2B POLR3H KMT5B NFATC2IP MED15 CDPF1 MMP14 MAP3K13 ARL4D KDELR1 RIPOR1 ABCA7 PPP1R3D CD38 RRN3 GCNT4 CNOT11 UBASH3A SAFB2 OLA1 CDK11A ZFYVE28 TSC1 ARMC8 COTL1 DBN1 PTTG1IP HOXB2 SPTY2D1 THOC5 PPP1R21 ATG9A PRKX RHOA MAN1C1 PSMB5 OTUD5 HDAC1 MKKS TLE5 TXLNG RDH13 CYBA CALCOCO2 MARCHF9 DHRS12 CEP85L CMTR1 CORO1B CAPN5 ZCCHC24 TSLIG1 E2F3 RIT1 HOXA10 FAHD1 VPS16 SEMA6B LETM1 ENOPH1 PLXNA3 VHL ZNF263 PPP1R15A CDC50B CD55 ZNF146 COA4 FOXJ2 TBC1D14 ZBTB18 TIMM29 RCCD1 TMUB1 ITGB5 PEAK3 CCDC184 E2F2 APRT TSSK3 NSD1 ZNF148 ALG12 LSM7 SIK1 MROH1 PTPN1 SMPD2 ANGEL1 CHMP5 DVL1 KRT18 ALDH16A1 POMK RAB15 EEF1A2 GON7 FKBP2 NDUFA13 SLC16A3 PARP10 RABEP2 S1PR3 POFUT1 MECP2 SCARF2 TMEM8B SEMA4C NUMBL CHKA SLC9D1 AXL SUPT6H SACK1H REEP6 MTHFS HECTD3 PET117 DEK LRRC8A NHERF1 TSPAN14 RO60 NOTCH1 FBH1 RNF19A SLC25A42 FBRS SLC35B2 PIGW MT1X EPG5 INF2 GRK6 COQ4 ARAP2 MED8 PRPSAP1 PIK3IP1 ZFTRAF1 HMOX2 TOX DGAT1 SLC25A43 MPRIP ZNF467 ARL8A LRRC23 ATP6V0C PPP1R3F NMT2 CHIC2 SPATA2L CTIF CEBPB PLP2 HERC6 PPP1R14B CDR2 B3GALT4 MED19 CPNE7 SDCBP2 SNX25 B4GALNT4 RPS6KA3 DDX39B HPS1 LIF USP18 TFIP11 PRR11 PWWP2B PGAP6 ZNF267 FADS2 TMEM263 H2AC11 ABCA5 ST3GAL2 TNPO3 EVA1B ZBTB11 TAF1B PSAP ARHGEF19 FYRD1 GALNS CARD11 ZNF430 PLAAT4 FBXL5 IQSEC1 NMRK1 LAS1L DOCK10 HNRNPC SH2D3A PTK6 CTSF TPM2 CDCA5 STAU1 MTFMT MYL6 TRA2B CHST1 NUP210 ENTR1 FTL PRR3 ADARB2 NRBP2 ABHD14B COPB1 DENND10 UCP2 SLC39A7 KLF11 GMNN RBSN GLRX3 C1orf216 WNT10A THTPA CCDC85B PRKD2 EXOSC2 JAK3 ARL2 SLC25A37 PNPLA6 TASOR2 DDIT4 B2M RNF10 BNIP3L KLF10 PDZD4 NSMCE1 WASF2 FXYD5 DPYSL2 HMCES COL9A2 PRPF19 ZMYND19 KPNA2 TRIM35 DSTYK CMTM6 SRPK2 NUCB2 TMEM258 NEU1 LZTR1 HIRA ZFP57 KDM1A PRR22 MTRFR TMCC2 ZNF195
Column: pnas.1815336116.sd07.xlsx-All-Unnamed_1

Genes (1822): SMC6 MAN1A2 ATP8B2 ANKH GABARAPL2 RNF19A DRG1 RTN4 SPRED1 CEACAM21 TLR6 RAC1 SUPT6H COL27A1 SMIM19 ZFYVE16 TTF1 GSTZ1 SUPV3L1 PRDM8 MARCHF7 UBA6 CDK19 SP3 OAS1 PPM1A KICS2 FRS3 RMI2 IVNS1ABP DYNLL2 LSM14A HMGN4 SEPTIN11 RIPK2 HCFC2 NFYC STYX CRY2 ATP2B4 NIPAL2 ANKRD61 ETV3 CCDC106 SRPK1 HOXB9 H6PD ACAT2 CD47 SKAP1 SAP30L KDELR1 NES ZNF559 SP4 ANKRD12 SLCO3A1 UBE2S AAK1 USP32 RPS6KB1 DYRK1A ZCCHC8 MFAP1 TGFB1 MDN1 GPR155 KMT5A SOD1 ADO ALDH9A1 TMUB2 CREBL2 MAPK14 RAF1 HSF2 CISH ZYG11B ARF4 ZC3H12C GBF1 DENR F2RL2 SH2D1A KARS1 SLC16A7 ATF6 CRLS1 LIX1L HNRNPA3 FCHSD1 SELPLG EIF3L CD80 TENT4B BIRC6 SUMO4 SATB1 UBLCP1 CLASP2 PUS1 IFFO2 SNN REL BIK RBSN CHD2 SLC16A5 TOP2B COG3 PTEN CDC42EP2 SREK1 PRPF40A TRMT13 AKAP1 HOOK3 TUBB ZNF14 BRPF3 AVL9 SON SKP1 HEXIM1 SURF4 ITGA4 REPIN1 GNAO1 MRPS6 ECPAS MATR3 FBXO45 CHD1 CCNI RAB11A SOCS2 ZNF318 GTF2IRD1 SAFB2 UBE2Z TMEM263 GOLGA1 FAR2 DEF6 LPCAT4 GPX1 NMRK1 ZNF106 TXNDC11 KCTD2 AP2S1 FADS1 TOP3B ENTR1 TGFBR3 CALM1 WTAP CAT RGS2 YTHDC1 PYM1 PCNP CGGBP1 SLC22A5 MRGPRD FAS NR1D2 BTLA IP6K2 CRLF3 CDK2 TFPT GPR174 HERC6 ZSWIM9 ARF6 INTS2 CBLB PHYH TRPC4AP GFI1 PDE4D FBXO48 BCL2L2 NRROS PRMT1 CYP4F22 RPAP3 ATP1A1 ANKRD36 SOS1 ILF3 PALM2AKAP2 PGK1 NUDT17 TRIM22 CLEC2B RBM39 HNRNPU SMAD2 LRRC70 FAM149B1 IL17D UQCRC2 RHOA NRIP1 PNO1 TNFRSF10D RBL2 ACTG1 MTHFD1L CSTPP1 HEATR6 NOL7 DNAJA2 NIBAN2 RPRD1B MTM1 HDIP1 GPR176 GCLM EOGT PTAR1 SLC19A2 INTS13 PCNX3 GLS PTPN12 NSMF ZMYM6 CARNMT1 MEF2D FOXN3 SRSF3 PUM2 RNF8 EXOC6 TMEM245 UCK2 CNP ZNF768 RAB3D MIOS PCM1 TMEM219 ZNRF1 FAM43A TUBA1C TSPAN33 C2CD2L NDC80 PLLP MUS81 KLC1 GCA HAUS2 SHCBP1 RASGRP3 SNAI3 ASPM MLLT3 RPL24 SMARCC2 BCLAF3 RNF11 RTF1 TMEM156 SETD3 OCM GTF2I NDFIP1 LEF1 MBD1 MAML2 TRPM7 MPEG1 SNX13 AFF1 CPSF6 SETD5 KPNB1 MEMO1 FBXW8 FARS2 HABP4 TMEM109 BICRAL SRP9 EMP1 KIAA0586 ICOS BBS10 RPS6KA3 RAC2 THAP2 C1D DHX36 CSNK1G3 CORO2A GEMIN6 KIF3B IL12RB2 MRPS14 DHRS12 ZNF407 ARMH3 ITM2C RC3H1 SWAP70 HACD1 ACOT2 OTULINL LMF1 CMTM6 JADE2 BBS7 CDC50B ZNF783 KLHL5 TIMM10 ANKRD40 CLASP1 SLC25A38 PRRT3 AGRN ELF2 OSER1 TSPYL4 IARS1 ITPA FICD PIAS3 UVSSA GDF15 GNB1 SYNGAP1 ANKRD28 MTCH2 TOR1A MYO1C POLB MTPN RBM19 LRRC37B AKAP7 PITPNC1 DCTN6 LMAN1 TYMP PSMD12 HDAC1 NSRP1 RAB43 ZNF638 PTPRJ ASB6 IRF2 PPID FKBP10 ST8SIA4 CADM4 CFAP36 TAF1B CAPN7 NUFIP2 ARIH2 H3-3A RBM8A INTS15 HSPA1L PRSS3 ARFGAP3 SUN1 RCBTB2 FCHSD2 ZNF414 MXD3 BLTP1 PSMA3 DR1 MELTF USP53 MCM8 ADAM10 SINHCAF CARD6 GATA6 RP9 HSPA1A RUSC1 CAB39L CHMP5 SEC61B ATP2B1 IFI44 AMZ2 TK2 SAYSD1 DIPK1A STT3B FGL2 HLA-B SUMO1 NUDT5 SLFN12 LUC7L3 NSD3 TLK1 ACSL6 IDH2 SERPINH1 CCNL1 TTBK2 ATP6V1C1 UBL3 CCNB2 MEAK7 SMAD7 ZBTB9 FCER1G LTB MRPL53 MDFIC SPOPL SCYL3 SGO1 H4C9 RNF181 ALCAM PJA2 ADAM12 SYNE3 TAPBP EAPP MBNL1 GFOD1 CDC23 ST3GAL1 ZBTB6 KCNA3 HNRNPK CEP120 COP1 ACTR3 CAPRIN1 TIPIN BIRC3 CD58 SHOC2 RHOF EXTL2 PPP1CC DNAJC14 TRAF1 FAM117B WAC CAMK1D SPPL3 NFKBIA TSPAN31 C2CD5 AP1M1 SLFN12L REXO1 HNRNPLL COX20 VMA21 TPP2 PIGN FBXL3 PRCP DERL1 CCSER2 HINFP WDR48 TRAT1 KCNN3 BIRC2 RNF144B CELF1 IPO11 SEC24B BCL2L1 LONP1 DIPK2A ARLN COMTD1 ENSA TBL2 C6orf62 EGR1 INPP4B ZNF174 CNIH1 ANAPC5 NOL8 ZBTB41 FPGS AP4B1 DUSP6 C12orf60 OAS3 RBMXL1 ATXN7L1 PLIN2 UBQLN1 ATXN2L LNPEP SLC35D1 PDIA6 SLC39A7 HERC3 PHIP EPG5 SCAF11 PARP12 RAB8B PGM2L1 MYO5A MND1 MOCS2 TMPPE OFD1 UGCG SRGN RSBN1L SIRT5 TBC1D22B NCF2 GAPDH PPP3CA ITM2A GGPS1 GMEB1 PTPN2 TGIF1 GSTM1 PRKAA1 KDM6A SAR1A GLRX2 PDCD4 PCGF5 LY9 CCDC91 SLC20A1 GMPS ZNF101 U2AF2 SRSF11 TFRC IFIT1 PMS2 NOL11 LPXN BTF3 HSPBAP1 LIPT2 MTERF4 EHD3 SETD7 AJM1 KRTCAP2 MSI2 SLC16A10 CHD8 SELL FAM217B CLK1 GMFB VAV3 PHF21A H2BC5 ACBD4 RESF1 MCL1 P3H1 FNBP4 ANTXR2 ZNF562 RAB2B FMO4 TBL1XR1 PDPR SSR1 SFXN3 IFIT5 TIAL1 RAB3GAP1 MALT1 ZNF451 POLR3C PTPN4 ITSN2 LTAP1 APBB1IP CACNB1 WBP11 PYROXD1 CRYZL1 MED23 SESN1 MAT2A IFI44L RSRC2 CEP68 WHRN CTNNB1 ASF1A MINDY2 BCAR1 ORC2 SMG7 C2CD2 CCR8 PITPNA STK39 SNRPF PPP2R5A GRPEL2 CFAP44 FKBP1A DCAF17 ERMP1 P2RY10 CARMIL1 TET3 LAIR2 TM9SF2 TRIP11 DENND11 GPR137B HINT1 CREBRF ZNF581 NNT SLC25A25 RNF125 NGRN IL18R1 DDX19B DIP2B DDHD1 NEMP1 CCNT1 CALCOCO2 ELK4 HNRNPR SYT11 SPAG5 FKBP9 CEP19 SNRNP35 ST8SIA6 ZNF292 AKIRIN2 GSN TIGIT RMDN1 SAP30 COX19 ZBTB22 RILP ORMDL2 AARS2 BICD1 CEP290 FNDC3B RAD21 RNASE1 KCNN4 ACVR2B PTPRE NPAT BRD7 RIOK2 UBASH3B SEL1L PSAP CEP78 NLRX1 PRPS2 IQGAP2 RANGAP1 NFE2L2 VPS13C PSMA5 ACTR2 DNAJC11 SELENON ATG7 RMND5A FAM124B SLC38A1 PKN2 HHEX SERINC1 CRABP2 ZNF335 CSGALNACT2 IKZF4 PAIP2 SDF2 RBM5 RBL1 SCAND1 PPP3R1 CUL3 NMNAT1 RIPOR2 MRPS7 NUCKS1 SPAST ZSCAN2 TJP2 CALM3 GSK3A COMMD3 PSMC2 SMDT1 UBE2N EXO5 HBS1L RAP1B PABPC1L SS18 IRGQ KCTD12 SANBR AP1G2 FOXO4 SLC39A13 CNOT2 SH3BP5 PEX1 STK17A PRRC2A KPNA5 EDEM1 SLC9A9 HOXB4 TXNDC16 SGTB PLAUR PIK3CA VTI1A LEPROTL1 PIP4P1 H2AC25 RARS1 CORO1B SAE1 DHTKD1 S1PR1 RSF1 SLC25A15 ZNF699 MSL1 SLC30A7 IKZF2 ARHGDIB MYBL1 TPR POU2F2 H2BC9 RAB14 KBTBD7 MPC2 SPAG9 KSR1 CNOT10 NAIF1 BARD1 ZNF286A TRPS1 SPAG16 PRR22 EFCAB14 DERL2 PAIP1 IFT46 RAD50 DOCK11 SEC11A SLC35A1 CAMTA1 H2AC17 TEP1 MTRES1 MSN CXCR4 HTRA1 ATXN7L3B EHD2 DLGAP4 GNG8 POC1B ANK3 NOP58 PRRC1 HIP1 TASOR2 TRIB2 UTP23 SUPT4H1 RBMS1 SYNCRIP RBPJ MRPS12 PHLDA3 PSMB8 SLC30A6 DYRK2 MPI RGCC ZNF219 KIF14 RHBDL1 PPP4R1 RASAL3 PIM2 CCDC47 HEATR5B MNT TSPYL1 WDFY4 FGFR1OP2 BTG2 GCLC TRUB2 HOXB13 ATP6AP2 CCL20 KLHDC4 COMMD5 NCOA2 ANXA7 ERBIN NCK2 PNKD PAPOLA DDX21 DENND2D ZBTB35 IKBIP ZFC3H1 POC5 KMT2E TSHR EPM2AIP1 DOCK2 PPP6R2 TRIM13 CCPG1 OBSCN CYSLTR2 CASP4 CGAS TRAPPC2 HLA-DPB1 SNTB1 MOCS3 DHX58 TBC1D15 IKBKE TP53INP1 NBR1 CCDC191 RFT1 ATP5PB GLRX MEX3C SLC35A3 YY1 VMP1 GRSF1 GLUD1 SNX25 SUB1 ZMPSTE24 GLG1 AKAP11 LHPP SOWAHD NMD3 METTL8 TFEB SEC14L2 USP24 PHAX PURA CDKN2C USP34 TCTA DLST MAST2 EPS15L1 HLA-DQB1 RFFL CCNT2 GSPT1 EXOSC6 CTNNBIP1 PWP1 UXS1 OTUD1 MBOAT4 TAL1 IDS HENMT1 TES LEMD3 INTS8 PSTPIP2 RTKN2 GPR25 SHLD1 HIPK1 TTC9C FAM114A1 TOX OAZ2 HERC5 CIPC CDC50A RRAGA C1GALT1 HNRNPUL2 PPP4R2 TRAF3IP3 RASA2 HVCN1 MICA ZNRF2 TMEM273 DOK1 PPIL4 ARHGEF11 TMEM60 CISD2 FAM110C H4C5 SDE2 LPGAT1 NDUFA2 C21orf91 CDK17 G3BP1 LPP CARD16 THAP7 MDM4 NSL1 NXPE3 PPP2CA DNAJC18 METAP2 CRACR2A STAMBPL1 LYRM4 STK4 PCYOX1 ACTR5 CAPZA2 AAMP METTL25B MICAL1 WDR12 CISD1 REEP5 MRPS28 RABGAP1L DPY19L3 MEF2A PAQR8 COPS2 IPPK RCAN3 SAMSN1 EHMT1 IFIT2 TBX21 ZBTB2 TIMD4 TTC27 MTDH B3GALNT2 VPS9D1 SDC4 WHAMM UTP18 OSGIN2 ATR RALA SNX20 ZBTB25 RCC1 SCRN2 TMED5 GNA11 TC2N CXorf38 ABHD15 LASP1 PPP4R3B CDC42 HK1 RARA GLYCTK GCSAM MRPS23 MKI67 H1-2 DNAAF10 METTL9 BRI3BP PRRC2C KLHL24 ASB8 OSGEP PRDM1 FCGRT NR3C1 PARP15 DHX9 PACC1 TMEM39B EIF5 GANC MRPL57 FOXP1 PRKD2 GLRX3 PCIF1 IKZF1 NCK1 ZNF609 LZTS3 TSPYL5 MIS12 PRKX RPL41 RAB4A SCCPDH LGALS1 H3-3B KPNA4 TMEM79 ARRDC1 TMSB10 GDI2 DAPP1 RNF149 RIOK3 ZNF780B SOX8 EPHA4 PNMA1 WDR46 ARHGAP10 GLCCI1 PHACTR4 PLCB3 ATOX1 BCAS2 CLCF1 EDN1 NUCB2 KDM3A UNC5CL SLC39A10 AIG1 PPIH USF3 EID3 SLC7A5 MLH1 APIP KIFC1 VWA8 RPL36AL TIMMDC1 RBM18 SIRT1 CDC14A PTAFR MLLT6 MED7 GDAP2 FAM3C VMAC GPATCH2L IDNK ZNF526 THEM4 PYHIN1 PGAP2 BCL7B GNA13 EIF4G2 CMBL SMPD2 GGA3 EXTL3 TOR3A CD81 HBP1 ARAP2 DOCK10 RCBTB1 C11orf24 TULP4 CAMK2D EPB41 RASGRP1 ARCN1 SLFN13 AQP3 CD5 PSAT1 MCPH1 TRA2B AIP METTL3 SFMBT1 PIK3CG RSU1 TSTD1 SLC71A1 H2AC16 MAML3 H2BC26 EIF2S3 FANK1 STK24 RPS3A KPNA3 ELL2 PSMG2 ACTN4 HACL2 CYCS DOK3 SLFN5 STOM SHISA5 FUT4 ZC3H7A CPSF3 C4orf36 VAPB NCOA3 RSBN1 FAHD1 RAB11FIP4 AP1G1 RANBP10 NSD1 PLAA ROCK2 IMP3 AHR GPR171 SMU1 TFG NT5C CD44 HLA-E DUSP10 AHCYL1 MKKS CTSZ TLCD2 WWP2 NEMP2 NSA2 CBR3 CTBS RSL24D1 CUL1 ERP27 CASP2 C8orf82 PDCL ADAM17 ADD3 DNAJB14 PARP8 TBC1D2 RPF1 FTO PCYOX1L COX5A DPM3 SDHD TMEM119 TRA2A DNAJB11 TBC1D20 NSMAF KLF3 ABHD13 ZC3HAV1 DDX3X BORCS5 MGAT4A ZBTB26 TBK1 VPS13A PAWR MRPS25 SFT2D1 RHOBTB3 NCOA5 GPR160 SH3BP1 SLC25A40 TRIM5 ODC1 AIM2 MARS2 USP12 HELB DDX5 CLN5 GSK3B IER2 PRKACB ANKRD26 PEAK1 DZIP3 MFN1 OSM ZNF343 AGFG1 CSNK1A1 ERCC6 RECQL ARSJ PPP1CB SLC35B2 KCNC4 XKR8 MCUB SH2D3A TEX2 RNF214 WNK1 ENO1 STX12 TYW2 INPP5F SURF2 ATRX ABHD4 STX7 PDE3B WWP1 C8orf58 ANKRD33B FASTKD3 SUOX PTGES3 OTULIN SPTY2D1 CDHR3 LTBR EDEM3 NUP58 ADARB2 RPS27L ZDHHC6 SRSF7 ASH1L RNF187 CIB1 RTCA CCDC88C PELI1 COG6 METAP1D CCND1 UBE2G1 UBAC2 ITGB7 PRKAB2 PTGIR KLF13 MIB1 SLC30A5 ZYX SNRPB2 ARID4A CD164 PKIA PTPN14 NPC1 C16orf54 SLU7 MED25 GSTM3 MSANTD4 GNAQ ERMAP ACTB FOXN2 ASB7 GEN1 DNAAF2 KEAP1 SUSD5 FAM110A STAM CLIP4 TNFAIP2 SSTR3 ZCCHC7 ATP13A1 GALNT7 INTS10 ZNF33B LIG3 TUT7 VRK3 OCIAD1 RGS16 GMNN SLC20A2 TBC1D16 F11R LIG4 FBXO32 GADD45A LRP5 LRRC32 SC5D KHDRBS1 RMND1 GPR183 MCMBP PCLAF NME1-NME2 GGCT RLF TMPO FRYL AKAP13 MBOAT1 KIF11 HELQ SAMD8 CARD10 CARD11 ZBTB38 LPIN1 FZD2 ACTA2 RHOC LAMTOR1 RNASE6 ZNF365 MUC1 NDUFV2 ARID1B ARPP19 UGP2 CHAMP1 MYG1 TARS3 RUNX3 OSTM1 SELENOT GORASP2 CENPT POC1A ARID1A KAT6B SORBS3 LRRC8C ANKIB1 PNMA2 GSAP PAFAH1B1 AP2B1 ZC3H18 OASL PABIR2 EIF3A BRD10 R3HDM2 PSMD7 SMIM20 THUMPD3 RBKS FNDC10 MR1 AKR1A1 STMP1 SLC25A44 ECRG4 MAN2A2 YTHDF2 ELP1 BAZ1A TMEM62 RAB21 H2AC8 CYBC1 PLPP5 RARS2 C6orf136 KLHL28 CEP55 RAP2B JAK3 SCAF8 BLZF1 TMEM69 DNAJA1 NOP10 SUPT16H CNPY2 RNF213 RELL1 CEP250 NDUFB7 ZZZ3 ERAP1 UHRF2 CD226 MANEA MAPK8 GZMA OLA1 TMEM120B KIF3C HMGB2 VGLL4 CTSC IMPACT KIN SAMD3 CENPU KIF13B FAM171A2 USP15 ARL5A NUP160 DDAH2 LPAR2 ITM2B ZFP91 RNF139 LGALS8 ROMO1 TMEM267 NSUN4 FBXO3 NPM1 H3C4 CTC1 ATG3 EIF2AK4 LY75 KLF2 PEX19 PITRM1 ATG16L2 VIRMA SLC35C1 CPSF1 TSHZ1 MYC INVS MAP3K8 APOBEC3D IDH3A PPP1R3D NEK6 KIFBP MTFR1L PPT1 ZMYM2 PPP1R15B SLC9B2 JUNB SURF1 UCP2 OXSR1 STK38 NME3 NCS1 ERCC5 KRTCAP3 RBM4 TLE4 MRPL17 USP14 ZMIZ2 MLLT10 NAA38 TRAK2 MEGF9 TNFRSF18 MDM2 MRPL24 AP3M1 EVI2A EPS15 GPAT4 TNFSF4 TSPAN5 COA1 AP3S1 NDUFB4 ZFAND5 STARD3NL CCDC80 NARS2 SLC2A3 STAT4 RC3H2 MRPL23 AMMECR1L ZMAT3 PLEKHF2 RNF216 DDX50 SELENOS GBP1 WBP1 RPL5 NEK7 CEP97 JTB NAA15 LMBRD2 PM20D2 E2F3 COQ7 ZBTB48 ZNF436 SMAD4 KANSL1 ERAP2 SLC66A3 AZIN1 TXN NLK SMARCD2 HIPK3 SESTD1 LRRFIP2 NOPCHAP1 BRMS1L ANKRD34A MED13 STRADB SLC12A6 PRDX2 ACAP2 RAB10 USP48 SLC2A13 CPEB4 RNF144A MTMR3 PPP1R2 ZNF280D SLC25A12 BATF GPR150 RBM26 EHBP1L1 CARD19 SLC25A16 HMCES ERO1A LRPPRC BAZ1B PLIN3 TGFBR2 RGS10 EVI2B PHF3 PHF11 SLA2 GIGYF2 PDCD6IP SP1 FYN DHX32 MIPEP LY6G5B CYB561 RCN3 GRK2 MARK3 MBD2 PTGER2 NSMCE4A MSH6 FOXO3 UBTF SHLD2 PPP5C ARPC5 RAP1GDS1 DMAP1 NAXE PDCD10 FNDC9 MOV10 ABCD2 ZBTB24 MDK SSH2 VAPA HOXB7 TRMT10C TMEM167A ATAD1 PFDN4 ZC3HAV1L AGPS CCL28 TYSND1 VAT1 KIF1B PIK3R4 ETV6 NFATC3 MICU2 CENPC PPP1R10 SYNPO MRPL42 CCAR2 UBC KHNYN PIGB SIDT1 PICALM GIMAP4 SRPK2 HLA-DRB5 RPS29 TOR1B RETSAT ARMC7 USP38 NUDCD2 CDC40 ANKRD17 TRAPPC10 ANKRD55 RASSF3 MFSD6 SARAF SLC1A4 TIPARP FCRL3 WASHC5 TM7SF3 GRB2 MOSMO SLC37A1 CD2BP2 RAD23B TTC33 DPAGT1 LRIG2 PSIP1 CNIH3 UBP1 ZNF784 DHRS4 KLF7 ITGAM ASNSD1 KBTBD2 NR4A2 SECTM1 KIAA0040 SLC2A5 NBAS SLC49A4 RSRP1 CCNH GABPA BBIP1 GBP4 JAZF1 NUP153 TEX30 SETD1B ENTPD5 RPL36 PEX16 NRP1 NFKBIZ DEDD2 MIGA1 INTS9 ZFAND3 SLCO4A1 SSU72 FNBP1L FBXW7 MAPKAP1 PEA15 ABCE1 PYROXD2 SORL1 IAH1 AK9 VCPIP1 XBP1 RNASEL RAB11FIP2 EIF3E UCP3 CSK USP21 PPM1M SNRK AK5 ZFP36L2 AK1 GOLT1B GNA12 PPCS TERF2IP CSF2 DHX15 LIMK1 STXBP3 ZBTB14 ADTRP PTPN9 ABHD3 TTC3 ACTR10 OBI1 KLHL9 STX6 GSTK1 VPS26A NIPBL PLEKHA1 IREB2 PRKCA IL5 NAGA PTGES2 TANK DIMT1 CEBPZ RANBP9 GATAD2A NEIL3 ATF7IP LRRC58 FIG4 B3GALT4 ATOH8 RPP40 THEMIS2 ZC2HC1A CCDC9B MAP3K2 PTPN11 ABCA5 PI4K2B TMSB4X NDUFB3 MTMR2 SETDB2 METTL17 GTF2B CCL22 RALY ATPSCKMT DOK2 NEK2 AFG2A ATP5MC3 ATAD2 FBXO17 TERF2 L2HGDH ETNK1 MIER3 ENTPD1 TMEM106A GBP2 RABGAP1 PML KIF5B UMAD1 TOP1MT PEAR1 STXBP5 SRF ERGIC3 MECR WASL EP300 TMEM50A FAABTP HEATR3 BCR H1-5 SPATA13 TBC1D4 ADNP IK TLE3 ZSWIM1 NINJ2 RPS26 IQCN
Column: pnas.1815336116.sd07.xlsx-All-Unnamed_3

Paper: PMC6462079 (part 1 of 2)
